Gene lists read by software from the paper's tables and supplementary files (Rummagene). Names were converted to human gene symbols, whatever the organism studied; row order is not kept.

Genes (21): ATF1 CCNB2 CD44 COL1A1 COL3A1 DCN EGR1 EGR2 EGR3 FOS FOSB FOSL1 FOSL2 H4C14 JUN JUNB JUND MKI67 PRRX1 SP1 THY1
Column: v1.xml-Table_2-Gene

Paper: PMC6724701
